Paper: PMC11362448
Gene lists read by software from the paper's tables and supplementary files (Rummagene). Names were converted to human gene symbols, whatever the organism studied; row order is not kept.

Column: 12672_2024_Article_1046.nxml-Table_2-Unnamed_0
Genes (6): KRAS, BRAF, ALK, MET, EGFR, ROS1
